Paper: PMC8419167
Source: Rummagene, which extracts columns of genes from supplementary tables. Genes are given as human symbols even where the study used another organism, and not in the table's order.

Column: JCMM-25-8454-s002.docx-0-Supplement_Table_1_Proteins_Identified_In_LS-MS
Caption: by mass spectrometry analysis was conducted. Among the 54 identified potential PTCSC3‐interacting proteins (Table **S1**)  Table S1  Click here for additional data file
Genes (53): SMC1B, CRYZL1, LOXL3, MYZAP, ARPC5L, KIF1B, SEPTIN14, TTC5, PIP, ACTN1, MELTF, WDR1, MS4A10, STARD13, RPS24, NDUFV2, TPM2, VCAM1, GEMIN5, BCL2L14, ABCA2, HBB, SNU13, DNAAF10, PPIA, PPIL2, BRCC3, SNRPD3, MINDY2, BST1, KBTBD3, EXOSC6, CLPB, ZNF681, POLDIP2, SNRPB, IFIT2, PGK1, FOSL2, FEZ1, ITPR1, SIPA1L3, CTNNA2, LARGE2, PPEF2, RUNX1T1, ACTA2, SIPA1L1, ZNF217, RPL29, PABPN1, CCT7, MROH1
